Paper: PMC11674441
Source: Rummagene, which extracts columns of genes from supplementary tables. Genes are given as human symbols even where the study used another organism, and not in the table's order.

Column: cancers-16-04204.nxml-Table_3-Gene
Genes (18): ACTR3C, FGFR3, FNDC3B, KCTD6, KDF1, LRBA, MERTK, MRC2, NEK9, NOTCH3, PDCL3, PREX1, RPS6KA3, SBNO2, SCML1, SLF2, TP53, TTN
